Paper: PMC8447605 (part 2 of 2)
Gene lists read by software from the paper's tables and supplementary files (Rummagene). Names were converted to human gene symbols, whatever the organism studied; row order is not kept.

Column: EMBJ-40-e107182-s005.xlsx-Dataset_EV6-Gene_names
Caption: T693A EGFR upon stimulation with FGF10 for 40 or 60 min (Fig 6A, Dataset **EV6**)  Dataset EV6  Click here for additional data file
Genes (2355): MVB12A, KLC3, RBM12, ATXN1L, LARP7, RBM15, IFT43, SUN2, RAB5C, SPAG7, MAP3K20, RBM6, MAP4K3, H1-3, AMPD2, SETD1B, RBL2, AFTPH, SLC29A2, STK3, DPM1, TRMT5, SOX13, BRD3, KDM4B, ZNF316, MIGA2, SLX4, ARHGEF26, MYCBP2, DOP1B, RBM34, TXNRD3, METTL3, CDKN1B, NSRP1, TDP1, EGFR, SKIC2, PIEZO1, RHBDF2, CEP43, KMT2C, BCL7C, RALGAPA1, MCM3, MXRA7, VPS13B, CDK12, PEAK1, TACC2, CARD14, MTDH, PRP4K, GGT7, TACSTD2, FBXW9, YTHDC2, HSPD1, TPRN, SAMHD1, MEF2D, CDV3, SAMD4A, C2CD5, MPLKIP, CLINT1, CRTC3, NUMB, STK26, LSR, RPUSD2, KPNA3, PLCG1, CYLD, KMT2A, ABCC5, ETV3, CD2AP, BLTP1, SULT2B1, FUNDC1, LSM14B, MEPCE, DBI, MPZL2, LMO7, TCOF1, ERCC6, USP42, MINDY1, CTNNB1, RPL4, MPHOSPH10, PCMTD1, ADGRG1, AJUBA, CHD2, ANAPC4, TALDO1, SLC4A7, DHX8, PA2G4, CRYBG3, PLEKHA5, NOLC1, LMTK2, KAT7, PGAM1, SLC20A2, TWF2, MARF1, RALGPS2, RABGAP1, PDLIM5, VDAC1, MED9, CLK2, ZNF639, N4BP2, NEK6, DTNBP1, PLCH1, CLN3, CCDC85C, LAS1L, WWC1, PGRMC2, BRD7, EVL, LRPAP1, RANBP2, UVRAG, ASAP2, RC3H1, PSMD2, TRAFD1, TP53, NKTR, ANKRD50, UFL1, BCAS3, ZNF629, TLE1, PHF6, PODXL2, GRHL1, SLC38A2, ULK1, UCHL3, MLPH, FAM53B, KDM3B, IRS1, ACTL6A, PPM1J, N4BP3, PHACTR4, SLC14A2, MOSPD2, PLCE1, CLCN2, MICAL3, ULK3, FERMT2, ATR, SLC1A4, CSTB, PARD6B, ARHGAP21, RPRD2, VPS4B, GATAD2B, EEF2K, HDAC7, GOSR1, BEND3, STARD10, EPHA2, ARAF, GTF2I, PDLIM1, PHF21A, EZH2, UBE2O, SRC, SP1, BAZ2A, MACC1, ATG2B, BSDC1, ZNHIT6, DNPH1, GCFC2, AKAP13, CD44, RPS3A, HSPB1, GAB1, SHB, DDX42, PRR12, CLASP2, MSL2, KHDC4, RBBP5, PRKCI, DHX57, OTUD4, OSBPL8, DOCK5, ATP2B1, DHX16, RHBDF1, TFRC, FYTTD1, PEX14, ANXA5, KCTD3, CHMP2B, TCEA1, PDZD2, CCAR2, MGP, PFKM, JUN, SASH1, DDB2, SCAP, MCM3AP, SCFD1, EIF6, MIOS, EEF1D, YBX2, CCDC86, CCM2, SUCO, EXOSC7, TRIM47, PTDSS2, BICD2, RBBP8NL, PEBP1, SETD2, PYCR2, NCOA6, MYH10, SRRM2, KRI1, MFSD11, MAPK3, GOLGA5, TACC1, SURF2, EHBP1, LMNB1, MTFR1L, TRIM33, GATA3, ALDOA, PRCC, PRKAR1B, TRAF4, LIN54, WDCP, NCOA3, GPRC5C, TLN1, SRFBP1, PABPN1, PRR36, AAGAB, GSPT1, DLG2, CEP131, UBL7, RANBP10, TANC2, SQSTM1, MADD, TBC1D30, RALGAPB, DARS1, SCYL2, NBEAL2, PIK3R2, TNRC6A, EIF4A3, PCDH1, WAC, AMFR, PGM3, MAST2, SPR, XPO6, SSBP2, SH3BP5L, MAPK13, RIOK2, FNDC3B, NHSL1, CCNY, PARN, SLC25A46, DBNL, RAD9A, TACC3, ARHGAP5, PIK3C2A, CSNK1D, VAPB, NOPCHAP1, GRIPAP1, PDLIM2, RAB7A, MTMR10, ZFP36L1, RXYLT1, VPS8, PDIA6, MYO3A, UTRN, USP14, EPS15L1, GNL1, DUS2, RSL1D1, MAPK14, NF2, NCBP3, SLC6A14, RAB14, ADNP, SLC12A6, RALBP1, FAM169A, CDK7, HNRNPU, DCP1B, NELFA, CLUH, VEPH1, SYNGR2, VPS13D, CCDC137, TTLL12, RBMX, RANBP9, FASN, FAM114A1, SIPA1L2, LARP1B, CARHSP1, SETD1A, HMGN1, SLU7, DAGLA, FAM76B, COG3, KHNYN, NUDT5, PIKFYVE, EP400, CCDC50, SRP72, SFSWAP, MED8, LGALSL, ATRX, STAU2, YRDC, WAPL, DAXX, CDK1, COBL, FMR1, MCRIP1, TAF7, PCBP1, GAB2, PAFAH1B2, ZNF609, MYBL2, ZNF740, YWHAE, C9orf40, DENND1A, ACIN1, NAP1L1, IFITM3, GIGYF2, PAK2, ZNF592, SH3GL1, PPP1R3D, PRLR, STC2, KIAA1143, MAP3K2, TOM1, SPG11, SNTB2, CHD4, LPAR1, HGH1, LRATD2, SRRM1, SIN3A, SEC62, CRK, RNPEP, HSP90B1, EXOC7, ENSA, MSH6, SSH3, FRYL, RIGI, FLCN, NUP88, TAF2, SRSF9, CCDC120, PARD3B, ZC3HC1, MLF2, CDC42BPA, GAPVD1, TOM1L1, SMARCA4, YBX3, BRD9, SLC44A1, GAS2L1, GFPT1, KIAA1671, WIZ, PLXNB3, RIC1, RPLP2, YBX1, MAPK7, SRSF5, EIF2A, DOCK9, ARHGAP39, USP20, EPPK1, TSLIG2, TERF2, RBM10, STAP2, CTNND1, GOLGA1, SMARCA5, LRCH4, SCYL3, SLF2, GIT1, UBE2E2, GPHN, RRM2, ALG3, SEMA4C, RBM25, FXR2, KIF4A, BCL9L, SHROOM3, NEK3, CD46, MMP15, GPBP1, ZNF638, STARD3NL, UPF1, SMG9, BAD, CCT2, TMEM102, MYH9, REEP4, FANCD2, GYS1, EIF4A2, ITGB4, STRIP1, PLIN3, CHMP1A, PSMB4, SHANK2, CDK18, TERF2IP, PRKAB1, ITPR3, B4GALT1, PDGFRA, DDX41, EEF2, TRPS1, ATP13A3, MAGED2, FUNDC2, AKAP8, CHMP7, USP16, CHD9, TJP2, SAAL1, CHRNA5, MLH1, PRKAR2A, GID8, FYRD1, SEC31A, USP7, TRIM21, CREBBP, NOP56, NASP, PKP3, GRB7, PPP2R3A, YY1, C1orf226, ARCN1, DYNC1H1, RFC1, MSX2, PGK1, VAMP4, MIB1, RPL15, RSBN1L, TMEM87A, OCLN, EIF2B5, R3HDM2, PRPF38B, BCL2L12, DIP2A, SYNRG, CTIF, UBTF, DYNC1LI1, MON1B, TFDP1, GPATCH2, ERICH1, ANK3, PPA2, FARP2, TEX2, TMEM132A, ARVCF, UBE2J1, RNPS1, MTMR9, HNRNPD, PEA15, BRAF, HLA-F, KIFC1, ZMYM4, BCAR3, CPD, APIP, FAM193A, EEIG1, HNRNPM, ENAH, MYEF2, RPS6KA4, SLC12A4, TESK2, ADRM1, PTPRK, CLTA, PPP1R35, FAM177A1, PPL, PTPN3, ICE1, RPS8, NAIP, CLDN1, MISP, CHCHD3, SVIL, AEBP2, GINS4, SYNJ2, DNM2, SUMO1, RAVER1, DOT1L, TOX4, FBXO42, LMNA, SACK1G, ZNF185, RALY, TMEM115, ARFGEF3, PCNP, DHX34, MINK1, IRF2BP2, MECP2, DHX29, CCT5, NEDD9, SZRD1, SCRN2, HCFC1, ZC3H13, BZW2, NEMF, UBL4A, G6PD, STX4, CDC42EP3, OFD1, PFKFB2, NRBP1, KLC1, LSM14A, MKI67, AVEN, SH3BP4, MCM6, PDS5A, UPF3A, PGCKA1, HSPA4, MAP1A, TIAM1, GLI1, AHNAK2, SLC18B1, DSP, HPS4, SLK, HOXC10, H1-2, CAD, MAPK1IP1L, SRSF1, LEO1, SART1, TRAPPC10, ESF1, RAI14, MRPS18B, YJU2, SPECC1, MAP2K2, MPST, TBC1D9B, UMPS, CLMB, SACK1H, SYNE2, SRSF10, U2SURP, RELL1, SOWAHB, ARID3A, CDH1, GTF3C1, RBSN, KLC2, RCHY1, C11orf52, PLEKHG2, HDAC1, PKN1, GTF3C4, NOS1AP, TIMD4, ARK2N, LRWD1, TFIP11, JPH2, BAP1, CFL1, SUZ12, SUGP1, CHMP3, TAOK1, C2CD3, PTPN2, PXN, PUM2, AP3B1, RNF213, STX7, STAT3, DLG3, PPM1H, BCKDK, PAXX, PSMD1, TOMM6, SLAIN2, SRSF7, PRAMEF10, TRIM24, MOCS2, BCL6, CWC22, TMX1, PLCB4, ZC3H14, NUP107, OSBPL3, KPNA6, EHBP1L1, MFSD6, ATXN7L3, PKN2, ATIC, POLR3GL, ARHGEF12, NIBAN2, STK24, NUP98, KIAA1217, HSPBP1, SIPA1L1, FAM110B, CCNL1, TNRC18, CLIC1, CDC42EP4, EI24, PHF23, WDFY3, TIMELESS, IBTK, RMDN3, MSL3, EIF2AK3, JPH1, GRB10, SLC4A2, PPP1R15B, KAT8, NUDC, LRSAM1, NOL3, SUDS3, FCHSD2, DDHD1, CDK17, FAM20B, ENO1, PACS1, ACLY, EHD2, CCNK, DVL3, ILF3, SP3, RNF123, ADAM17, SMG1, SEC14L1, PPP1R10, TTC33, OSBPL10, HSPB8, SHROOM2, ATP2A2, DDX20, DNAJC2, KIAA0930, WIPF2, PRRC2B, NMT1, API5, CCT6A, GLI4, CBX3, SON, POLR3E, RECQL5, RRAGB, ARL6IP4, TAGLN2, PLEKHF1, MTA2, VCPIP1, SETX, DLG1, FBXO6, EXOC8, MAPK9, ZFPM2, NIPBL, KDM1B, FHOD1, GDI2, CMTR1, COBLL1, ATM, SNAPIN, RBM17, OSBPL5, NCAPG, ANP32A, SCAF4, KIF16B, GRAMD2B, SLBP, ZFP36L2, ZC3H15, RB1, MACO1, CFAP410, AP3D1, FAS, HMBS, OSBPL11, WBP11, ACBD3, SORBS3, FRA10AC1, HACD3, LIG3, ANKHD1, TNS2, CTNNA1, KPNA2, RASA3, CTR9, SH2D4A, AKT1S1, COASY, VCL, ROCK1, DCUN1D5, SCAF1, NCK1, MASTL, SP100, LRBA, SNRNP70, MTMR3, IGFBP5, ARHGEF19, CYFIP1, SAFB, GOLGA3, CCDC6, TFG, PBXIP1, FCHO2, NPDC1, GLUD1, ATXN2, RPS6KA1, PCNX3, HEATR6, KCTD1, FKBP5, KDM5C, RAD23B, TBC1D1, PANK2, NUP50, STX12, PRKDC, MIER2, DNM1L, AMOTL2, WRAP53, ACSS2, MACF1, EIF4ENIF1, PPFIA3, C9orf152, PTPN12, ANKRD54, ZSWIM8, MORC2, TGOLN2, MIDEAS, POGZ, RER1, CILK1, CPSF7, COL19A1, AGFG1, KANK1, NUP214, USP9X, HSD17B4, KIF18A, CDC42EP1, MRGBP, BUD13, EIF4EBP1, PSIP1, RAD18, APRT, XPC, STARD13, CUL9, SCYL1, UBXN7, PPP1R7, TFAP2C, KRT18, WNK1, CADM4, DPCD, DDX21, RBM5, NECTIN1, SRF, FNDC3A, ERGIC3, TBC1D22A, APC, NOP14, UBA1, USP8, TMF1, DSG2, FBXO4, EPN1, STRN3, ATG9A, TFAP4, KRR1, LRRFIP1, ENTR1, BPTF, TMPO, KIFAP3, DCDC2, MYO18A, ZDHHC5, SRSF11, CERS2, SIK3, CARS1, CHEK1, AFF4, SMARCA2, PARP1, CCNH, PTPN14, KCTD15, NAF1, CDKL5, COPA, CNOT4, ABCF2, CSE1L, PAK4, ZSCAN18, TMEM245, SNX33, PARG, PARD3, MAPK6, TRIP11, NFRKB, TFPT, FOXK1, PNPLA6, NUP160, RRBP1, NCAPD2, HNRNPDL, TPMT, NEDD1, TBC1D15, C2CD2, MTMR4, CTTN, ARHGAP35, PPP1R13L, KIF1C, TOP2B, RFX1, CHFR, DYNC1I2, PPHLN1, PRRC2C, SRPK2, HARS2, BCL7B, PPP1R37, QSOX2, EFS, NUP35, RABGEF1, PDYN, PKP4, NCOA2, FLVCR1, FRMD4A, PHKB, FNBP1, LASP1, PACS2, DDX1, LIN9, ARFGAP2, EIPR1, ARRB1, SLC35F6, AATF, CCDC43, STUB1, PLCD3, SLC9A1, HIRIP3, RANBP1, NPM1, AP1M2, CAMK2G, NDRG3, TRUB1, NECTIN2, NELFE, MBD6, DCAF6, REPS1, CDK16, RNF113A, CHAMP1, C12orf43, AP2A1, ZNF281, RICTOR, EML3, FARP1, FKBP15, RAD23A, VAV2, EDC4, NCAPD3, OTUD5, SART3, CLDN3, TOP2A, C6orf132, ZNF318, RPS17, BMS1, NUP155, EIF2B4, PRKCH, GTF3C2, ZC3H18, CHAF1A, H1-10, RING1, IFIH1, PROM2, TBC1D4, CASP7, ZNF687, NUFIP1, ARHGEF1, WDR13, PTK2, MAPK1, MAD1L1, RALGAPA2, DAB2IP, ANKRD28, BABAM1, RPS3, CLCN7, CALU, EIF3B, OGFR, PTPRA, RABL6, ATAT1, TMEM139, CHD7, GMPS, MED1, MCCC1, HSP90AA1, MPRIP, APP, LIG1, ATF7IP, ABCF1, WARS1, RFFL, THOC5, PWP1, RAPGEF2, TOMM70, TNS3, CHLSN, PTPN11, CDC42BPB, PALS1, SNX30, ABCA2, TTC7A, GOLM1, ENDOV, ATXN2L, RPS6KB1, DNMT1, PPP1R18, TWF1, RTKN, FUBP3, SEC22B, PUM1, CASC3, THOC2, CHD3, FAM117B, CAMSAP1, MACIR, DDX54, CCNYL1, HDAC4, TRAPPC9, HNRNPUL1, DNAJC5, SAP30, PCIF1, WDR33, STRN, PDE12, COG4, ZNHIT2, CAST, MED13L, RBM15B, SMARCC2, ZRANB2, SGPP1, CDC23, WDR77, APBB2, STAU1, DENND4C, LIN52, C17orf75, ARHGEF5, BRAP, HAUS6, FAM53C, TBC1D2B, IVNS1ABP, SPIN1, ZFR, GOLM2, PRKAB2, BNIP3L, LUZP1, CRACR2A, PRPF3, HELZ2, PNN, SMARCA1, ADAR, NMD3, UGP2, EPS8, INO80D, BCL9, ANKLE2, TPD52L1, TCF3, EPS15, PRKCD, RGS12, VGLL4, UTP3, NUCKS1, FHL2, MAP3K4, RIOK1, ACACA, PPP4R3A, CIT, ARAP1, SYNJ1, EPB41L2, BCS1L, SRGAP2, CASKIN2, CWC25, RBBP8, SND1, FOXJ3, CCAR1, ZZEF1, ASMTL, SAFB2, DDX55, TBC1D23, CAMKK2, RRP15, HS1BP3, ZBTB40, MAX, ARHGEF6, KTN1, DMXL1, IKBKB, DDX24, NFATC4, MDN1, N4BP1, CLIP1, ZFYVE26, CDC42BPG, PRPF40A, MAP2, RIPK2, BABAM2, ZC3H4, BST2, SKA3, YTHDF2, ZNF148, USP54, CLPX, SETD5, RBM27, MTA1, RRAGC, MTCL2, RNF169, OGA, FGFR2, PNISR, MTA3, UBE3A, ARFGEF1, CRYBG2, MAP3K11, SHTN1, HDAC3, CUEDC1, PHKA2, COPB2, MGA, CDK13, DKC1, TSC2, SDC4, KANK2, MELK, ZCCHC8, IFIT3, ARFGEF2, ZC3HAV1L, NFATC2IP, PPP1R9B, SUPT6H, NFIC, SSH2, DHX9, RAPGEF1, RPS2, GBF1, IFI16, INTS1, BET1L, RAB12, NECTIN4, JUP, ASPM, DTNA, IRF2BP1, PHF14, FH, F11R, ZMYND8, UFD1, ZNRF2, IRGQ, SRSF2, PPP1R13B, PARP12, PDXDC1, HP1BP3, DOCK7, CC2D1A, KIF13B, HDAC2, EEF1B2, CAP1, PNKP, LAMTOR1, GSE1, IMPDH2, AIFM1, RERE, PROSER2, PABIR1, TTC1, FLII, ARHGAP29, TAF1, PRKAA1, CTNNBL1, SIPA1L3, CDK9, ZNF655, YTHDF3, CNNM3, RIPOR1, FOXK2, TRMT61B, TP53BP2, CSPP1, PHRF1, PSMA2, RBM12B, EPHB3, AGGF1, FBXL20, OXR1, HERC2, H1-4, SLC12A7, NSF, RTN3, NGRN, ANKRD17, MAP4, BRD2, SERINC1, SBF2, ANKRD34A, VPS50, SRPK1, HSPH1, HNRNPC, SLTM, CDC42SE1, NAB2, POP1, FGD1, TRA2A, DLGAP5, IQGAP1, ETV6, ITGA5, SMARCAD1, DMAC2, EPRS1, UBR4, NCAM2, RPTOR, AHNAK, DPF2, PDZD8, ZBTB5, DICER1, CCDC88C, HSF1, ITSN2, ASH2L, AKAP10, SKP2, PURB, WWC3, ARFGAP1, NSL1, CLASRP, PATJ, KIF21A, DCP1A, RASAL2, RPL30, CIC, MFAP1, ANKRD26, ZNF395, FLYWCH2, CSTF2, PRKRA, RUNDC1, NAP1L2, ARHGEF10, PTK6, WASHC4, WRNIP1, BAIAP2L1, SSB, PAICS, UBR5, JAK2, DST, TPI1, KATNIP, MED26, GSK3B, SEMA4B, TNK2, TAOK2, L1CAM, PLEKHA6, PPFIBP1, QSER1, TPM1, HTATSF1, PKP2, LZTS2, USP11, SDAD1, INF2, TBC1D10A, SMC1A, PTGFRN, CTNNA2, IQSEC2, EIF4G2, MAP4K5, PYM1, RBM33, SERBP1, HID1, SLC4A1AP, CEP170B, ABRAXAS1, MYNN, CLTC, KIF23, MAPK11, KRABD4, RCOR1, AP5Z1, CCNO, CDS1, EIF5, BCL10, C2CD2L, DUT, MAP9, GFM1, NUCB1, GSDMD, ARHGAP1, BOD1L1, STT3B, TRA2B, NFATC2, BCKDHA, SHC1, XRCC1, TRAF2, UNC93B1, EXOSC2, SURF6, MYH14, TJP3, AHCTF1, BOLA1, YAP1, BDP1, DNAJC17, SATB1, VDAC2, SBF1, SNAP23, SNW1, NOL9, LPIN3, RBM20, UPF2, TOP1, HDGF, IARS1, ABI2, CNOT12, PALLD, EME1, CSNK1E, BAG3, TOM1L2, NCAPH2, MICALL2, CYB5B, NCOA5, RBBP6, ZBTB21, FNBP4, NMT2, WDR44, SDC2, ATP2B4, PLEKHG3, TOPBP1, CHTF18, XPO4, TRIP10, PHC3, NHSL3, HUWE1, CDC5L, DIDO1, TAB2, TPD52L2, STK11IP, LLGL2, ARHGEF18, EXOC6, RBM39, LIN37, PEX19, DDI2, LRCH3, BRD4, MYO1C, PCBP2, UTP18, TTC28, KLC4, CHD8, GAPDH, STIM1, EPB41L1, PPIP5K1, STK38, SCRIB, PALM3, FOXO3, METTL14, GHDC, CUL4B, ZNF385A, MRTFB, ITPRID2, RABEP1, SMCR8, IGF2R, MTX3, TYK2, AFF3, TC2N, PAXBP1, PELP1, MRE11, KMT2D, SF3B1, ARHGAP32, PI4K2B, EXOC1, POLD3, RAPGEF6, PFKFB3, SYAP1, LUC7L2, RBBP7, CSTF2T, RPIA, CPSF6, REEP3, ALS2, ARHGEF11, RETREG3, NCOA7, AKAP8L, SPIRE2, CAP2, LGALS1, TMEM179B, HNRNPA1, OSBPL1A, PI4KB, DBNDD1, C1orf35, NEK7, BNIP2, NCKAP5L, ATAD1, SLIRP, KDM3A, LRFN4, NOTCH4, UBAP2L, CCNL2, UBE4B, MED24, USP5, MAP3K9, MAP3K3, NUCLEOLIN, AKAP1, CRTC2, SLC15A4, FNBP1L, NKAP, INTS13, NEK1, DDX47, MUC1, CHEK2, TMBIM1, TEAD3, LEMD2, FAM120A, EXOC2, RAB3GAP2, SLC39A10, HPS5, KDM1A, LMNB2, NDRG1, VPS51, PGM1, MAP1S, MFF, CRELD2, RBM14, CD47, EPHA4, PPP1R12A, NAP1L4, ADCY6, YTHDF1, JPT1, ELOA, ABLIM1, ARHGEF7, NSUN5, KLHDC4, GPATCH8, TFE3, PRKAR1A, ASPSCR1, TMX2, YIPF6, USP24, DFFA, LPP, PARVA, PTPN13, MTMR12, MAPT, ZCRB1, PDS5B, GATAD2A, MARK3, GINS2, MARK2, PRPF38A, PARD6A, SP110, PSMD4, G3BP2, CDYL, PGBD3, TXNL1, ZYX, SORBS2, SET, SNX12, HNRNPA2B1, PHF2, TJP1, USP10, SGTA, COG1, G3BP1, MAVS, DNAJA1, FYCO1, PARP10, RPS27, NAA15, WDR59, STK10, CTPS1, NSUN2, MCM2, PPIP5K2, LUC7L3, RPRD1B, RO60, MICALL1, SLC38A1, KDM5A, ESYT2, EPHB4, DROSHA, SLC36A4, PRPF40B, NELFB, NDE1, EBAG9, HTT, STOML2, FLNA, EIF3H, ARF4, PML, FKBP4, ADD3, ZNF768, ZC3HAV1, TAF3, BTK, HABP4, CIRSR, PTPRF, BCAR1, ADSL, EP300, SUPT20H, COMT, FLOT1, CARMIL1, FNIP1, SAMD1, POLDIP2, SYMPK, IRX5, ATXN7L3B, LRRC47, MAPKAP1, PAGR1, DTX3L, ZNF652, SSRP1, STMN1, LYSMD2, PUF60, SEC16A, SLC31A2, CTPS2, RASEF, FRMD8, CDK5, RSF1, HNRNPK, EIF3A, DTNB, PPP6R3, USP15, MYO9B, TJAP1, RNF214, EIF3E, SLC26A6, C9orf78, YTHDC1, ABL1, FTSJ3, SLC7A5, TBC1D5, TOR1AIP1, CXXC1, HEBP2, IARS2, KIAA0319L, USP6NL, ALKBH5, RAF1, HDLBP, GTSE1, OPTN, NIBAN1, SNTA1, GPCPD1, GORASP1, SAP30BP, GMIP, ZNF608, CERS4, CAAP1, DOCK11, HDGFL2, PTPN23, EIF2AK4, TERF1, DSTN, SH2D3A, NSFL1C, USP39, AKAP17A, NEK9, WASL, RBM8A, GTF3C3, SPTBN1, BYSL, ZHX3, BAIAP2, WTAP, KIRREL1, SUPT3H, TGS1, MTMR14, PFKP, DYTN, ZC3H11A, ERBB3, EPS8L2, ERCC6L, APEH, PPP2R5D, PHACTR2, PAK1, GNG5, CERT1, LARP1, FLNC, PREX1, PPIL1, SIPA1, INTS3, HMG20A, CDS2, CEP97, AAK1, TLE3, C19orf33, KIF13A, CSNK2B, ZKSCAN1, PRKD2, RREB1, CRACDL, CDC26, OSBP, CNOT2, CGN, DEK, EMD, PSEN1, FOXA1, TXLNA, PTMS, SRGAP3, VPS26B, SLC30A1, LARP4B, TMEM192, PCM1, DCTN2, RPP38, ARHGEF17, BUB1, FAM117A, NDRG2, TMX4, ZNF830, BCR, RSRC2, ARHGEF2, TNRC6C, CAMSAP3, ADD1, RAB11FIP4, CNNM4, IQSEC1, UIMC1, PHACTR1, ASAP1, WDR70, CLIC6, OLR1, PTMA, ZBTB3, CRYBB1, ZFYVE19, APPL1, EPN3, EIF5B, NRDC, ITCH, PRAG1, MIA3, SNIP1, ZNF518A, MYO9A, COPRS, SNCG, SUN1, SOWAHC, SCNM1, PRRC2A, DCAF5, MTMR2, NACA, SPINDOC, QTRT1, BAZ1A, SNX2, PDE1C, SNX15, GLI3, TRIM28, FGD6, CCNT2, TBC1D10B, PHF3, ZNF446, AKAP11, IRF2BPL, SNRNP200, CCPG1, IFIT1, MPHOSPH8, EPHA1, INTS12, EVPL, GTF2F1, SACK1B, KDM2B, REPS2, RB1CC1, ACAP3, RRP8, ARFGAP3, VIRMA, MIA2, RFX5, EPS8L1, MCRS1, OPHN1, ABL2, DDX59, CAPG, MPP7, CLASP1, OTOP3, KHSRP, PLS3, UNC13B, ANKRD13D, NFIB, DBN1, ARHGAP17, SNUPN, HIP1, SUB1, RAB6A, CDCP1, USP47, RANBP3, FMN1, IFT54, ARID4A, BLTP3B, EHMT2, H1-5, PRRT3, GTPBP1, SRSF3, EIF4B, NAGK, CEP170, ATF7, ADCY9, RELCH, TAF12, INPP5F, STAM, CFL2, FKBP3, AKR7A2, ZFC3H1, MCM4, ESPL1, KHDRBS1, MPZL1, STIM2, TNK1, CORO2A, USP32, SNX1, MCRIP2, PPP4R2, PLEKHF2, C1orf52, SPTAN1, KIDINS220, DLGAP4, SPIRE1, CDK5RAP2, STAT1, LIMA1, TMEM94, GPATCH1, GRIP1, MTMR6, PBRM1, THRAP3, MAF1, GAK, PPIL4, ASF1A, AARS1, CNKSR1, GLCCI1, BCLAF1, RPS6, CDKN2C, EPN2, PACSIN2, DNAJC21, MYBBP1A, TNPO2, FRMD6, DZIP3, SEC61B, SRCAP, PCYT1A, UBXN2B, NEDD4L, PLEC, RPS18, NUP153, SBNO1, NFIA, CPEB4, RAMAC, OCIAD1, CAPZA2, SSR1, UBE2Z, CLMN, ZNF579, MARVELD2, SLC35B2, RAB11FIP1, LTBP1, XRN2, RTN4, EAF1, GOLGA4, TNIK, RETREG2, SYTL4, CSTF3, RIC8A, EIF3J, TMEM87B, RYBP, HMGCS1, MARCKSL1, BRCA1, BTG1, PTPN21, TMEM40, XRCC5, SSR3, AAAS, BCL2L13, DIP2B, VPS13C, HBS1L, HJURP, ZNF217, PRDM10, JMY, SNAP29, ZNHIT3, NUMA1, SF3A1, ZBTB7B, TBC1D12, NEDD4, ARHGAP12, TMEM131, SENP2, SYT1, EIF2S2, SCAF8, PSMA3, DAP, GPKOW, SRGAP1, WWP2, CCDC167, USP48, INPP5J, CA8, PHLDB1, VPS11, C6orf47, EIF3G, HEXIM2, DNAJA4, TFDP2, TAOK3, PLEKHA7, FAM91A1, INTS10, NUDCD2, USP34, TASOR2, WASHC2C, SNRPF, ANKRD11, EML4, LYSMD1, FRS2, ANAPC1, RBM23, FGD3, HELZ, PIK3R1, RAB3IP, ESYT1, RHOT1, PRR14, PACSIN1, SHARPIN, NRBF2, DTD1, GOLGB1, DDX46, PEX1, INPP5E, TCEAL3, BLVRA, INTS4, FLAD1, SNAPC4, PLCL1, SNX29, NUP210, PPFIA1, SNX16, MIER1, ANLN, HIVEP1, NAA10, MLLT1, BNIPL, DMAP1, ANKIB1, LPIN1, ATXN10, NBN, TMOD3, PKM, DNAJC1, BLTP3A, PSEN2, CABLES1, ARID4B, HMGXB4, NUP188, TUT1, NF1, PSMC1, TLN2, WDHD1, GEMIN5, CCDC93, SRCIN1, MAGI3, UHRF1, BBX, NUCB2, SSBP3, LIN28A, TSC22D4, RPS6KC1, HIPK3, DCAF8, PIAS1, CTU2, CNP, TECPR2, LEMD3, ABI1, WDR26, TRIM3, ZBTB7A, THUMPD1, AUTS2, PHAX, RRP1B, IWS1, MON1A, SRRT, ADAM9, RNF20, NOB1, TBCC, POLR1G, MAP3K1, USP40, GRAMD1A, BRD8, AGAP1, RPL23A, RCC1, SLC3A2, TPR, PRPSAP2, HECTD1, LIMD1, ATP5F1A, DUS4L, HERC1, PGRMC1, NT5C, CCDC85A, WIPI2, TOE1, ZCCHC2, EIF4G3, FIP1L1, RBL1, CCP110, ARHGAP27, SLC35H1, CANX, GDAP1, METAP2, TPX2, SPAG9, MDP1, NR2C2, TP53BP1, GIT2, EIF4G1, TMEM230, ROBO1, GORASP2, INPPL1, STK11, SF1, PHF12, NPY1R, L3MBTL2, TUSC2, TRAF7, ERAL1, CLNS1A, MAP7D1, U2AF2, DGCR8, NONO, PDHA1, RABEP2, SPTBN2, HNRNPH1, SYTL1, TP53RK, SAC3D1, MST1R, ASCC3, SMC4, CDR2L, PCF11, HHIP, SLC9A7, LAD1, GPN1, NHERF1, UBR1, GREB1, CENPF, GTPBP4, CTTNBP2NL, SH3BP1, SLC1A5, BLOC1S3, RRP12, MTFR1, FXR1, CD2BP2, AKT1, DENR, QRICH1, DENND4A, CAMSAP2, SHMT2, TNRC6B, PI4K2A, SRSF6, BIRC6, ILRUN, BAHD1, ISCU, SCML2, CUL4A, MYOF, MAP3K21, PTPN1, PDCD4, ITPKC, BLTP2, DHCR7, RUSC2, OTUD3, CWF19L2, TOMM22, RAB13, MDC1, GPALPP1, TNS1, LRRC8A, NOTCH2, GPATCH2L, PPIG, ARGLU1, NCOR2, KCNK2, ARHGDIA, UCK1, TBC1D25, ACAP2, ARHGEF16, FLNB, SIRT1, PATL1, PLCB3, DLG5, DDX51, PACSIN3, PJA1, LATS1, PPP6R1, CDC37, RAB11FIP5, JUNB, ARAP2, KLRG2, E2F8, MGMT, NLRP2, PYGO2, DAGLB, EXOSC9, SMARCD2, ANKS1A, NCOR1, SF3B2, SAMD4B, LRRFIP2, NAT10, RBM7, MATR3, WASF2, CASP2, NUFIP2
